Gene lists read by software from the paper's tables and supplementary files (Rummagene). Names were converted to human gene symbols, whatever the organism studied; row order is not kept.

Genes (787): A2M ABCB1 ABCB4 ACAP1 ACER1 ACP5 ADAM12 ADAM23 ADAM28 ADAM33 ADAMDEC1 ADAMTS1 ADAMTS10 ADAMTS3 ADAMTS5 ADORA3 ADRB2 AIF1 AK5 AKAP12 ALOX15 ALOX5 ALPL AMPD1 ANGPT4 ANGPTL1 ANGPTL4 ANKRD31 ANKRD34B ANKRD55 ANO5 APLNR AQP1 AQP9 ARG1 ARHGEF15 ARK2C ASGR2 ASPN ATP1A3 ATP8B4 AXL AZU1 B3GALT2 BAALC BANK1 BARX2 BATF3 BCAT1 BCL2A1 BEND6 BHLHA15 BIRC3 BLK BMP3 BMP5 BMX BNC2 BST1 BTLA C1QA C1QB C1QC C1S C2 C3 C3AR1 C5AR1 C7 CA4 CA6 CA8 CACNA1E CACNA2D1 CACNA2D3 CALCRL CALN1 CAV1 CCDC102B CCL1 CCL14 CCL17 CCL19 CCL20 CCL22 CCL4 CCL5 CCL8 CCN2 CCNA1 CCR2 CCR3 CCR4 CCR5 CCR7 CCRL2 CD14 CD163 CD177 CD180 CD19 CD1D CD1E CD2 CD200 CD200R1L CD207 CD209 CD244 CD247 CD248 CD27 CD28 CD300A CD300C CD34 CD36 CD37 CD38 CD3D CD3E CD3G CD4 CD40 CD40LG CD5 CD52 CD6 CD68 CD69 CD7 CD70 CD72 CD79A CD79B CD80 CD84 CD86 CD8A CD8B CD93 CD96 CDA CDH11 CDH12 CDH2 CDH23 CDH5 CDHR1 CES1 CFH CFP CHAD CHI3L1 CHI3L2 CHIT1 CHL1 CLEC10A CLEC14A CLEC17A CLEC4E CLEC5A CLEC7A CLEC9A CLIC2 CMKLR1 CMKLR2 CMTM2 CNR1 CNR2 CNTN4 COCH COL12A1 COL13A1 COL15A1 COL19A1 COL1A1 COL1A2 COL24A1 COL4A1 COL4A3 COL4A4 COL5A1 COL5A2 COL5A3 COL6A2 COL6A3 COL8A1 COL8A2 COLEC12 CORO2B CPA3 CPM CPNE5 CPXM1 CRABP2 CRHBP CRISP3 CRISPLD1 CRLF2 CRTAM CRYBB1 CSF1 CSF1R CSF2 CSF3R CST7 CTHRC1 CTLA4 CTNNA2 CTSK CTSW CUX2 CX3CR1 CXCL10 CXCL11 CXCL12 CXCL13 CXCL14 CXCL9 CXCR2 CXCR3 CXCR4 CXCR5 CXCR6 CYP11A1 CYP24A1 CYTL1 CYYR1 DACH1 DCHS1 DCN DEFB1 DKK1 DKK2 DKK3 DLL4 DNAH8 DNAI3 DNAJC5B DNASE1L3 DNTT DPEP1 DPP4 DPT DPYSL3 DRC11 DSC1 DSG3 DTHD1 DYNLT5 DYTN EBF1 EBI3 ECSCR EDAR EDN1 EGF EGR1 EGR2 ELANE EMCN ENG ENPP3 EOMES EREG ERG ETS1 F13A1 FAM124B FAM177B FAP FASLG FAT4 FBLN5 FBN2 FCAR FCER1A FCER2 FCGBP FCGR2B FCN1 FCRL5 FCRL6 FCRLA FEZ1 FFAR2 FGF2 FIBCD1 FIBIN FLI1 FLT1 FLT3 FLT4 FN1 FOLR2 FOSB FOSL1 FOXP3 FREM1 FSD1 GALR1 GASK1B GBP1 GFI1 GFPT2 GGT5 GIMAP5 GIMAP6 GIMAP7 GJA4 GLDC GLIS3 GNA14 GNLY GPA33 GPBAR1 GPNMB GPR171 GPR18 GPR183 GPR20 GPR25 GPR65 GPR68 GRAP2 GUCY2D GZMA GZMB GZMH GZMK GZMM HAL HAPLN3 HAVCR1 HCK HDC HGF HHIP HIC1 HK3 HMGA2 HPCAL4 HPGD HPGDS HRH4 HRK HSD11B1 HSPA6 HTR1B HTR1F HTR2B HTR7 ICAM1 ICAM2 ICAM4 ICOS IDO1 IDO2 IFI44L IFNG IGF1 IGFBP3 IGSF6 IL12B IL12RB2 IL13 IL15 IL16 IL18R1 IL18RAP IL1A IL1B IL1R2 IL21R IL22RA2 IL23R IL26 IL2RA IL2RB IL31RA IL33R IL34 IL3RA IL4 IL4I1 IL5 IL5RA IL6 IL6ST IL7R INHBA IRAG2 IRF4 IRF8 ISM1 ITGA1 ITGA4 ITGA5 ITGAL ITGB2 ITGB3 ITGB7 ITK JAKMIP1 KCNA3 KCNA5 KCNG1 KCNG2 KCNH7 KCNH8 KCNJ15 KCNK10 KCNK13 KCNMB1 KCNN3 KCTD12 KDR KIF19 KIR2DL1 KIRREL3 KIT KLHL33 KLHL4 KLK1 KLRB1 KLRD1 KLRF1 KLRK1 KRT1 KRT23 KRT5 KRT7 KY KYNU L1TD1 LAG3 LAMA2 LAMP3 LAT LAYN LCK LCN10 LDB2 LEF1 LEP LGALS12 LGALS2 LGR6 LHCGR LIF LINGO2 LIX1 LRG1 LRP1B LRRC32 LRRN3 LST1 LTA LTB LTC4S LTF LTK LUM LY86 LY9 LYZ MAFB MAL MAMDC2 MAN1A1 MAP4K1 MARCO MBL2 MDGA2 MEFV MEOX1 MEP1A MGAM MIXL1 MME MMP1 MMP12 MMP2 MMP25 MMP28 MMP3 MMP7 MMP9 MMRN2 MRC1 MS4A1 MS4A14 MS4A2 MS4A4A MS4A7 MSC MSR1 MXRA8 MYBPC2 MYCT1 MYOZ3 NAALADL1 NCAM1 NCF2 NCR1 NCR3 NECAB2 NEFL NELL2 NETO1 NFE2 NGF NID1 NKAIN2 NKD1 NKG7 NLRP3 NMBR NMUR1 NOD2 NOG NOS3 NOTCH4 NOX3 NPR1 NPTX2 NR4A3 NRG1 NRP1 NTN3 NTNG1 NTRK1 OAS2 OASL OLFML2B OSCAR OSM OTOA P2RX1 P2RY10 P2RY13 P2RY14 PADI4 PALMD PAX5 PAX7 PCDH12 PCDH9 PCSK5 PCYT1B PDCD1 PDCD1LG2 PDE3A PDE6C PDGFD PDGFRA PDGFRB PDK4 PDZK1IP1 PDZRN3 PECAM1 PGLYRP1 PHEX PI16 PI3 PID1 PKD2L2 PLA1A PLA2G7 PLCH2 PLD4 PLEKHG7 PLVAP PLXDC1 PLXNA4 PMCH PNOC PODN POSTN POU2AF1 POU2F2 PPBP PPP2R2B PRF1 PRLR PROK2 PROM1 PRSS35 PTCRA PTGDR PTGER2 PTGER3 PTGER4 PTGIR PTPRCAP PTX4 PZP RAB27B RAMP3 RASD1 RASGRP1 RASGRP2 RASGRP3 RBM24 RCAN2 REG4 REN RGS1 RGS13 RNASE6 ROBO4 ROR2 RPH3A RPL10L RRAD RSAD2 RTN1 RUNX3 RXFP1 RYR1 S100A12 S100A8 S100A9 S100B S1PR3 S1PR5 SAMD3 SAMSN1 SCARA5 SCARF1 SCN9A SCT SDS SELE SELL SERPINB2 SERPINE1 SERPINF1 SERPING1 SEZ6L SFRP2 SFRP5 SGCD SH2D1A SH2D1B SHD SIGLEC1 SIGLEC15 SIGLEC5 SIT1 SKAP1 SLAMF1 SLAMF6 SLAMF8 SLC12A1 SLC12A3 SLC15A3 SLC18A2 SLC1A3 SLC1A7 SLC24A4 SLC35F3 SLC37A2 SLC38A11 SLC46A2 SLC4A10 SLC7A10 SLC7A3 SLC8A3 SLCO2B1 SLCO4C1 SLCO5A1 SLPI SNAI1 SOAT2 SORCS3 SOST SOX5 SP140 SPIB SPINK5 SPOCK2 SPON2 SPP1 SRPX SRPX2 SSTR3 ST6GAL2 ST6GALNAC1 ST8SIA1 STAB1 STAP1 STEAP4 SYN3 TBX21 TBXAS1 TCL1A TCL1B TCN1 TEK TEX101 TFPI TGFBR2 TGM3 TGM5 THBD THBS1 THBS2 THEM5 THEMIS THSD7A THY1 TIE1 TIGIT TIMD4 TIMP3 TLR1 TLR10 TLR2 TLR4 TLR7 TLR8 TMEM150B TMEM156 TMEM176A TMEM176B TMIGD2 TMTC1 TNC TNFAIP6 TNFRSF11B TNFRSF13B TNFRSF17 TNFRSF4 TNFRSF8 TNFSF14 TNFSF15 TNIP3 TNXB TPM2 TPPP3 TPRG1 TREM1 TREM2 TREML2 TRPM6 TSHR TSHZ2 TSPAN18 TTC16 TWIST2 TXK TYR UBASH3A UBD UNC13C UNC45B UPK3A USHBP1 VCAM1 VCAN VEGFC VIT VMO1 VNN1 VNN2 VPREB3 VSIG4 WIF1 WNT16 WNT2 WNT7A XCL1 XCR1 ZBED2 ZBP1 ZBTB16 ZBTB32 ZC3H12D ZEB2 ZMAT4 ZNF365 ZNF366 ZNF385D ZNF683 ZNF831
Column: 41598_2026_74217_MOESM3_ESM.csv--Unnamed_0

Paper: PMC13808896
